Paper: PMC7611463 (part 5 of 7)
Gene lists read by software from the paper's tables and supplementary files (Rummagene). Names were converted to human gene symbols, whatever the organism studied; row order is not kept.

Column: EMS127617-supplement-supplementary_table_1.xlsx-64_cell_types_signatures_txt-Unnamed_79
Caption: T-cells, and T-cell subpopulations with intermediate functional states as well as T regulatory Cells (**supplementary table 1**)
Genes (79): ABTB2, ADAMDEC1, AGGF1, APBB3, ARHGEF1, ATXN2L, CD209, CHAC1, CYTH2, DCTN6, DDX24, DSTN, DYNLT1, ECD, EFEMP2, EIF2S2, EIPR1, EMILIN1, FKBP15, FSTL4, G0S2, GDF3, GDF5, GMPPA, GNL2, GTPBP4, HAMP, HLF, HP, HRG, HTATIP2, ITIH2, KLF1, KNG1, LDHAL6B, LRRC17, LY86, LYPLA2, MAP7D3, MAST2, MED16, MKRN2, MTMR3, MYL12A, MYOM1, MYOZ1, NTRK1, OASL, OSBPL11, P2RY13, PCP4, PDE5A, PODNL1, PSTPIP1, PTGER2, RAB27A, RANBP3, RARB, RB1, REEP1, RGS9, RORA, S1PR2, SEMA6C, SIGLEC7, SLC66A1, SNAPC4, SNX5, SPTBN5, SYN2, THRAP3, TMPO, TUBG2, TXNL1, VPREB1, ZDHHC24, ZKSCAN4, ZMYM4, ZNF142

Column: EMS127617-supplement-supplementary_table_1.xlsx-64_cell_types_signatures_txt-Unnamed_80
Caption: T-cells, and T-cell subpopulations with intermediate functional states as well as T regulatory Cells (**supplementary table 1**)
Genes (78): ADAM19, AKAP3, ARHGEF1, ARPC4, BTAF1, BTBD8, C1orf116, CHMP5, CIAO1, CILP, CLDN17, CLEC10A, CLEC5A, CNIH4, COPS2, CPA4, DBF4, DEF6, DLC1, ECPAS, EID1, EIF4E2, EMCN, EMILIN1, ERGIC3, FAM32A, FEZ2, GIPC1, GOLGA7, GUF1, HAT1, HPD, HPX, HSD11B1, HYAL1, IL17B, IL18RAP, INTS5, ITIH3, KIF3B, LGALS4, LHX2, LILRA5, LSM6, MANF, MTDH, NTRK2, NUBP2, PDE9A, PEX11B, PRDX4, PTPRJ, RARRES1, RASL11B, RBL1, RTN1, SGK1, SIGLEC8, SIGLEC9, SLC38A7, SLC49A3, STAR, SYPL1, TMEM70, TNFRSF14, TPI1, TREM1, TTK, TUSC2, U2AF2, UBE2D2, USP14, USP36, YKT6, ZDHHC24, ZNF155, ZNF324B, ZNF771

Column: EMS127617-supplement-supplementary_table_1.xlsx-64_cell_types_signatures_txt-Unnamed_81
Caption: T-cells, and T-cell subpopulations with intermediate functional states as well as T regulatory Cells (**supplementary table 1**)
Genes (76): ACSL6, ACTR1A, ADAMDEC1, ADO, ANAPC5, AZIN1, BAG5, BCAS2, BCL2L13, CACNA1H, CCR2, COPZ2, CORO7, CSRP3, CUTA, DCTN6, DHX38, DOK2, ELL, GAR1, GDAP1L1, GNA13, GPR52, HPGDS, HPN, HRG, HSD17B2, HSPB7, IBTK, IGFALS, IMP4, INPP4B, IPO13, IRX4, KNG1, KSR1, LBX1, LEFTY1, LIPC, MACROH2A1, MAP4K5, METAP2, MS4A6A, MYL9, NCBP2, PAX7, PEG3, PLEKHB2, POMT2, PPM1F, PRKRA, PSTPIP1, RAB3B, RARRES2, RGS9, RHOT1, RRAS2, RRM1, SCN1A, SEC24C, SF3B5, SIGLEC7, SLC1A4, SLC25A24, SOX18, TMEM59, TNR, TRAF1, TSHB, UBE2D3, VAMP3, VPS53, XPOT, ZBED2, ZBTB1, ZBTB16

Column: EMS127617-supplement-supplementary_table_1.xlsx-64_cell_types_signatures_txt-Unnamed_82
Caption: T-cells, and T-cell subpopulations with intermediate functional states as well as T regulatory Cells (**supplementary table 1**)
Genes (74): ADCK2, ANGPTL4, ANKRD55, ARHGEF1, ARHGEF15, ASAP2, AVIL, BAG2, BAG3, BAHD1, BFSP2, CAMKV, CCL1, CCR9, CD93, COL5A3, CTNNA3, DACT1, DIRAS3, DNAJA2, ERGIC3, GLRX2, GNL2, GYG2, H2BC13, HPX, HYAL1, IGF2BP3, IL18RAP, ITIH3, KEAP1, KIF2C, LECT2, LUC7L3, MAOB, MAP3K2, MIER2, MRPL40, MYH13, N4BP1, NCKAP1, NOP10, NPTN, NUP93, ODR4, ORMDL2, OTOF, PDHA2, POSTN, PPM1F, PSTPIP1, REM1, RETN, RGS4, RHBDF2, ROBO4, SAE1, SERPINI1, SEZ6L, SH3GL2, SIGLEC9, SLC12A2, SLC61A1, TMEM33, TMEM59L, TNFRSF4, TP73, TXNDC9, TXNL1, UBE2N, WNT2, XPOT, ZBTB1, ZNF174

Column: EMS127617-supplement-supplementary_table_1.xlsx-64_cell_types_signatures_txt-Unnamed_83
Caption: T-cells, and T-cell subpopulations with intermediate functional states as well as T regulatory Cells (**supplementary table 1**)
Genes (75): ACTR1A, ADAMDEC1, ARL8B, ATP2C1, ATP5MJ, CCL2, CCN4, CD160, CD163, CLEC1B, COMMD9, CPSF1, CRLF1, CROCC, DERA, ENDOU, FAIM2, GANAB, GPR173, GPR52, GRAP2, H2BC14, HMGN4, HRG, IARS2, IGFALS, JTB, KHK, KIF20A, KIF3B, KYNU, LGALS4, LILRB1, LSR, MAT1A, MXRA8, MYL11, NKAIN1, PCTP, PGRMC1, PIP4K2C, PLP1, PPCS, PPP1R13L, PPP3CA, PREPL, PTP4A2, RALY, RAMP3, RASIP1, RRAD, RRAS2, SEC24A, SHMT2, SLAMF8, SLC1A6, SMPX, SNED1, SNX17, SOX10, TBC1D16, THAP3, TMED7, TMEM161A, TOP3B, TRIM32, TRPC3, TSPAN2, TXN, TXNL4B, UQCRC2, UTF1, WDR59, ZIC3, ZWINT

Column: EMS127617-supplement-supplementary_table_1.xlsx-64_cell_types_signatures_txt-Unnamed_84
Caption: T-cells, and T-cell subpopulations with intermediate functional states as well as T regulatory Cells (**supplementary table 1**)
Genes (75): ACTR1A, BET1L, CBLL1, CCDC88A, CD101, CD300C, CFDP1, CNBP, COPS6, CTR9, CXCL12, DDX49, DHRS3, DMAC2, DPEP2, EIF3M, FAM120A, FBXL18, GANAB, GIT2, GPR68, GPR87, HAMP, HDHD5, IGFBP1, INHBC, ITGA8, ITIH3, KLKB1, LIPC, MAML1, MBL2, MED9, MINPP1, MMP24, NDUFAF1, NPHS2, OBI1, OLFML3, OTOF, PARK7, PCGF3, PMFBP1, PMP2, PMPCA, PRKCG, RAB11FIP2, RNF11, RNF8, RWDD1, SALL1, SCAMP1, SIGLEC9, SLAMF1, SLC16A6, SLC24A2, SLC38A10, SLC6A1, SNX17, SOX14, SP100, SPAG9, TAF1B, TMED10, TMEM39B, TTLL5, TXNDC9, TYR, UBE2D4, UQCR10, VRK2, WBP4, WDR41, YIF1A, ZNF654

Column: EMS127617-supplement-supplementary_table_1.xlsx-64_cell_types_signatures_txt-Unnamed_85
Caption: T-cells, and T-cell subpopulations with intermediate functional states as well as T regulatory Cells (**supplementary table 1**)
Genes (75): ACSBG1, ADAMDEC1, ADAMTS2, ADIPOQ, ANP32B, ASB4, B4GALT3, BAG2, CLPP, COL14A1, COPS8, CROCC, CSTF2T, DAP3, DCAF7, DNAJC13, DNASE2B, DYNC2I1, EDF1, FGL2, GIMAP4, GRAP2, HES2, HSPB7, INSR, ITIH2, ITM2A, KHK, KLHL26, KNG1, LRRC8E, LYPLA1, MAOB, MAP3K6, MAPK10, MFN1, MS4A6A, MT1G, N4BP3, NBAS, NID2, NOL7, NUP188, NUP85, PDIA6, POU1F1, PSTPIP1, QKI, RAB3GAP1, RACGAP1, RCN3, RNF7, SCG3, SDC2, SEMA6C, SF3B2, SFRP4, SIX5, SLC25A24, SLC8A1, SOS1, SPG21, STAT1, TMEM161A, UBAP2L, UNC5C, USP15, VPS35, WASHC5, XPNPEP1, YIF1B, ZDHHC3, ZMAT4, ZNF444, ZPBP

Column: EMS127617-supplement-supplementary_table_1.xlsx-64_cell_types_signatures_txt-Unnamed_86
Caption: T-cells, and T-cell subpopulations with intermediate functional states as well as T regulatory Cells (**supplementary table 1**)
Genes (75): ABCA6, ADAM20, ADAM21, ADCK2, ARHGEF12, ATG3, AURKA, CALCOCO2, CD101, CDC37, CHD1L, CLDN14, CNIH4, DDX25, DMAC2, EPPK1, ESRP1, ESS2, ESYT1, FARS2, FBXO40, FXR1, GMNN, GTF2H5, HEATR1, HNRNPA0, ITIH2, ITIH3, KLKB1, LAX1, LBP, LILRA1, LSG1, LY86, MAT1A, MORF4L2, MS4A4A, MT1M, MYH13, MYOZ1, NCR1, NECAP2, NOP16, NRBP1, OLAH, OTOF, PCDHGA9, PGAP1, PPEF2, PTPRR, RAMP3, RAP1GAP2, SART3, SEC16A, SEMA3E, SIX1, SLC14A1, SNAP25, SOX13, SPAG7, STAB1, STAT5A, STK25, TMEM184C, TNFRSF12A, TRAF3IP3, TRIM32, TUBG2, TXNDC9, UBA2, UNG, WDR45, XYLT1, ZBTB17, ZNF211

Column: EMS127617-supplement-supplementary_table_1.xlsx-64_cell_types_signatures_txt-Unnamed_87
Caption: T-cells, and T-cell subpopulations with intermediate functional states as well as T regulatory Cells (**supplementary table 1**)
Genes (69): AHNAK, ARHGEF12, ARL2BP, BTBD7, CABP1, CHFR, CTR9, CUL1, EIF4E2, EPN3, EXOC1, GANAB, GLRX2, GRAP2, IFI44, ITIH3, KCNJ8, KCNQ4, KLF15, KNG1, LAPTM4A, LCAT, LMTK1, LONRF3, MBL2, MORC2, MRC2, MS4A4A, MTTP, MYOZ2, NECAP2, NUP210, NUSAP1, OGFR, PABPC4, PACS1, PCGF3, PRDM11, PREB, PREPL, PRKACG, PROZ, PVALB, RAD50, RANBP3, RGS19, RGS6, RNF220, SEC61B, SEMA6B, SLC12A8, SLC22A3, SNCG, SNED1, SPARC, SPATA7, SPOCK3, STX3, TMEM50A, TMPO, TREH, UBE2D4, UFC1, USP34, USP39, UXT, VPREB1, ZC3H7B, ZNF614

Column: EMS127617-supplement-supplementary_table_1.xlsx-64_cell_types_signatures_txt-Unnamed_88
Caption: T-cells, and T-cell subpopulations with intermediate functional states as well as T regulatory Cells (**supplementary table 1**)
Genes (71): ABCB9, AHSP, AKAP13, ASCC3, ATG5, ATP6V1D, ATXN10, BAIAP3, C5orf15, CAMSAP1, CLPB, CPAP, CROCC, DCTN2, DERA, DNAJC13, DPYSL4, FBP2, FBXO9, FNDC3A, GFPT2, GLT8D1, GREM1, ISG15, KHK, KLRG1, KNG1, LBP, LGALS4, LILRB2, LMBR1L, LRPPRC, LYPLA1, MACROH2A1, MIOS, MT1G, MYLK, OTOF, PCDHGB5, PKNOX2, PKP4, PRL, PRND, PTGES3, RAB3A, RGS9, RRP1, RWDD2B, SEC61A1, SKIC3, SLAMF8, SLC25A36, SORL1, SPP1, ST8SIA3, TAGLN, TAP1, TCF25, TIMM17A, TMEM40, TMEM59, TOR1AIP1, TRAPPC2L, TREM2, TSEN34, URB2, USP1, VPS54, ZNF174, ZNF34, ZNF592

Column: EMS127617-supplement-supplementary_table_1.xlsx-64_cell_types_signatures_txt-Unnamed_89
Caption: T-cells, and T-cell subpopulations with intermediate functional states as well as T regulatory Cells (**supplementary table 1**)
Genes (70): ANKRD1, ANO2, API5, ATF6, ATP6V1H, BAG3, CAMK1G, CARM1, CARS2, CASZ1, CDC123, CNOT1, CTDSP1, DLGAP5, DTL, FERMT1, GPRC5B, GREB1, HDHD5, HS3ST3A1, HTATIP2, ICMT, IFT46, KALRN, KCTD2, KIF23, KLKB1, LCAT, LECT2, LUC7L3, MADCAM1, MAN1A1, MAPK12, METAP2, MPHOSPH6, MT1M, NDUFAF1, NNMT, NR2F1, OTUD4, PAPOLA, PITPNB, POMT2, PPM1F, PRDM11, PSMD14, RGS7, RNF11, RTN3, SCARF1, SCGN, SEC14L5, SLC13A2, SLC35B1, SLC49A3, SST, STK25, STMN4, SYP, TBX2, TOMM20, TREM2, TREX1, UPF2, URB2, VPS35L, WDR41, ZBTB16, ZBTB39, ZFTA

Column: EMS127617-supplement-supplementary_table_1.xlsx-64_cell_types_signatures_txt-Unnamed_90
Caption: T-cells, and T-cell subpopulations with intermediate functional states as well as T regulatory Cells (**supplementary table 1**)
Genes (69): ADCK2, ALDH1A2, BTBD1, CD93, CDIPT, CLEC10A, CLPP, CNKSR1, CUL7, DENND1A, DLEC1, DNAI1, EDC4, EDIL3, ENOSF1, GAR1, GIPC1, GNG13, HRH4, HSD17B12, INTS15, KAT5, KCNQ4, KCTD5, KDELR2, KIF14, KIF17, KNG1, KRT75, LGALS4, LMCD1, LMOD1, MAST1, MT1F, MTCH1, MTTP, MYO16, MYOZ1, NCAPG2, NCOR2, NRBF2, ORM1, PKNOX2, PNMA2, POGK, PRPF18, RASL12, RGS16, SCN7A, SEMA6B, SF3A1, SLC2A9, SLC66A1, SNPH, SNX17, SPAG8, SUB1, TAC1, TAGLN, TCN1, TFPI, TOP3B, UBXN2B, YIPF4, ZBTB39, ZFYVE16, ZMPSTE24, ZNF174, ZNF471

Column: EMS127617-supplement-supplementary_table_1.xlsx-64_cell_types_signatures_txt-Unnamed_91
Caption: T-cells, and T-cell subpopulations with intermediate functional states as well as T regulatory Cells (**supplementary table 1**)
Genes (68): ACBD3, ACTR1B, ARPC2, BCKDK, C11orf58, CAMKK2, CCL21, CDCA8, CER1, COL5A3, COMMD8, CRYZL1, DCTN2, DDX27, DENR, DSTN, EMID1, GDF5, GIT2, GNLY, GPR107, GPR37L1, HAMP, HAUS2, IPO7, IQSEC2, LBP, LILRA5, LIPC, LRRC17, LSR, LYVE1, MAN1A1, MAPK8IP3, MCF2L2, MLH3, MT1G, MTCH1, MYLK, MYOF, NMUR1, NUDT9, OTC, POPDC2, PTP4A2, RAB25, RIC8A, RNF144A, RORA, SEC62, SGSM2, SKIC3, SLC66A1, STAP1, TAF1B, TAX1BP1, TBL1X, TGM2, TIMM17A, TLK1, TLR1, TM6SF1, TMEM109, TRPC4AP, TSEN34, ZBTB6, ZDHHC3, ZNF771

Column: EMS127617-supplement-supplementary_table_1.xlsx-64_cell_types_signatures_txt-Unnamed_92
Caption: T-cells, and T-cell subpopulations with intermediate functional states as well as T regulatory Cells (**supplementary table 1**)
Genes (69): ALDH6A1, AMOTL2, ARFRP1, ARL8B, BTN3A3, CCR2, COMMD8, CXCR6, DCLRE1B, DIPK2B, DLEC1, DNASE2B, EIF2AK1, FANCI, FXYD7, GPR68, H2BC17, HIBCH, HNRNPA0, HPS6, HTATIP2, JMJD6, LAPTM4A, LCAT, LILRB1, LONRF3, MAN1A1, MIIP, MLLT11, MRPL20, MT1X, MTCH2, NGLY1, NNMT, NOC2L, PAH, PICK1, PITRM1, PLK4, PSTPIP1, PWP1, RAD50, RHOF, RNPS1, RTN1, S100A14, SEMG2, SNUPN, SOCS3, STAB1, STK16, TBL2, TBXAS1, TECPR2, THY1, TMEM185B, TMEM33, TMPRSS11D, TNFRSF12A, TSPAN7, TYR, UBXN4, USP15, WDR41, YAP1, ZEB2, ZFAND3, ZNF675, ZNHIT1

Column: EMS127617-supplement-supplementary_table_1.xlsx-64_cell_types_signatures_txt-Unnamed_93
Caption: T-cells, and T-cell subpopulations with intermediate functional states as well as T regulatory Cells (**supplementary table 1**)
Genes (65): ABI2, ACTR1B, AHSA1, ARPC1A, ARPP21, CBX3, CD300C, CDIPT, CERT1, CIAO1, CLPP, COPS6, CUL7, DLK2, FARP2, FOXD3, GIPC1, HDAC7, HJURP, HNF1B, IL20RA, JMJD6, KLHL26, KLRG1, LECT2, LY86, MAOB, MBOAT7, MMRN2, MORC1, MRPL3, MS4A4A, MT1F, MTMR14, MXRA8, MYL9, NECAP2, NR2E3, NSUN3, OPA3, ORM1, PKNOX2, PLA2G6, PRKD2, RRS1, RUVBL1, RYR2, SCFD1, SEC22A, SERPINA5, SF3B2, SI, SIGLEC7, SPAG9, SYNPO2L, TIMP1, TMEM127, TMEM59, TMEM70, TMSB15A, TRPC3, TTC27, TYRP1, ZC3H15, ZNF768

Column: EMS127617-supplement-supplementary_table_1.xlsx-64_cell_types_signatures_txt-Unnamed_94
Caption: T-cells, and T-cell subpopulations with intermediate functional states as well as T regulatory Cells (**supplementary table 1**)
Genes (64): ACTR10, ARFRP1, ARL8B, ATP6V1D, BFSP2, C1orf116, CALCOCO2, CBX6, CD101, CD96, CHD9, CUL7, CUX2, ESS2, ESYT1, FAM124B, FRS3, GORASP1, HDHD5, HPS6, IGF2BP3, LGALS4, LILRA1, LRRN3, LSM1, MAT1A, MCM10, MT1G, NCKAP1, NIT2, NPTN, NR2F1, OBSCN, OLAH, OTC, PCK1, PCSK6, PJA2, RAB35, RBM34, RCN3, SCN1A, SEC63, SLC5A4, SNX5, SPON2, SSNA1, STAM2, STMN2, TIMP2, TMEM147, TMSB10, TRAPPC3, TRIM10, TTC23, UBA7, UBE2D4, UBE2Z, UBXN6, WDR11, WDR12, WWP2, XYLB, ZNF208

Column: EMS127617-supplement-supplementary_table_1.xlsx-64_cell_types_signatures_txt-Unnamed_95
Caption: T-cells, and T-cell subpopulations with intermediate functional states as well as T regulatory Cells (**supplementary table 1**)
Genes (65): ABCB1, ADAMTS12, AIPL1, ALPK3, AP1M2, ARMH3, ASPN, ATP6V1H, BTN2A1, CENPN, CLEC5A, COLQ, ECPAS, ERG28, GRAP2, HSPB7, HTATIP2, IPO7, IRS4, KCMF1, KCNAB1, KIF17, KLRG1, LILRB1, LILRB3, LIPC, LYVE1, MAP3K13, MBL2, MMP28, MRPS28, MT1X, MYCT1, NAALADL1, OSBPL11, PABPC4, PAH, PCK1, PGRMC1, PLXNC1, POSTN, RABGEF1, RGS19, RRP1B, SCN2A, SEC61A1, SF3B4, SIGLEC8, SLC38A7, SLC5A5, SPATA7, STUB1, SUSD4, TGFB1I1, TMEM115, TNIP2, TNS1, TOM1L2, VGF, XPOT, YKT6, ZC3H15, ZFTA, ZKSCAN3, ZMPSTE24

Column: EMS127617-supplement-supplementary_table_1.xlsx-64_cell_types_signatures_txt-Unnamed_96
Caption: T-cells, and T-cell subpopulations with intermediate functional states as well as T regulatory Cells (**supplementary table 1**)
Genes (65): ABCB4, AKAP3, AP3B2, ATG5, BEX1, CABIN1, CCDC47, CD160, CD96, CHCHD2, COPS6, GIT1, GLT8D1, GORASP2, HKDC1, HMG20B, HMGN4, HPGDS, IL17RC, LILRA2, LILRB2, LIPF, LONRF3, LYVE1, MAN1A1, MAP7D3, MPIG6B, MT1G, NES, NMUR1, NOP10, ORM1, PBK, PGLS, PREB, PTGES3, RANBP3, RANBP9, RAX, RNF34, SCRG1, SEC61A1, SEC61B, SERPINA1, SERPINA5, SH3GL2, SLC6A1, SLCO5A1, SMC5, SPEG, SSX3, STIP1, STRAP, SUCLG1, TGFB2, TMBIM4, TPM1, TRIP4, TULP4, TXNL4B, USP36, WARS1, YIPF2, ZBED2, ZFP30

Column: EMS127617-supplement-supplementary_table_1.xlsx-64_cell_types_signatures_txt-Unnamed_97
Caption: T-cells, and T-cell subpopulations with intermediate functional states as well as T regulatory Cells (**supplementary table 1**)
Genes (65): ABCC9, ADPGK, ALX1, ATF7, ATXN2L, BRSK2, COG4, COPS6, DOLK, ELMO3, FERRY3, FRS2, FTO, GALR2, GFOD2, GGA1, GLIPR1, GLYAT, GNLY, H6PD, HMGN4, KLK14, LILRB4, MAT1A, METAP1, MRPL15, MT1M, MYL12A, NME5, NUAK2, OGFR, PCDH12, PCK1, PCSK6, PDIA6, PKNOX2, PLA2G2A, PRMT8, PUF60, RBM25, REM1, RGS9, RTN3, SERPINA1, SLC1A6, SLC35A5, SLC6A11, SPC25, STUB1, STX8, STYXL1, TASL, TBL2, TESK2, TFG, TMED1, TNFRSF12A, TOM1L2, TPM2, TRPC4, UBXN6, USP48, UTP3, WDR11, ZNF510

Column: EMS127617-supplement-supplementary_table_1.xlsx-64_cell_types_signatures_txt-Unnamed_98
Caption: T-cells, and T-cell subpopulations with intermediate functional states as well as T regulatory Cells (**supplementary table 1**)
Genes (62): ABCB1, ABI2, AHCTF1, ALDH6A1, BTBD1, CDC123, CEPT1, CPSF4, CRISPLD2, CXCR6, DERA, DKKL1, DLGAP5, DNAJC12, DOT1L, DPM1, EMILIN1, F11R, FBXL5, FKBPL, GPNMB, HMGXB3, ICMT, KERA, LEFTY1, LYPLA2, MRPL9, MRPS28, MRS2, MTTP, NGRN, NMUR1, OSBPL9, PADI2, PCCA, PLVAP, PODNL1, PWP1, RAB35, RPL13A, RTN4, SERPINA4, SERPINF2, SHQ1, SLC10A2, SLC13A2, SLC35B1, SLC6A1, SMC2, SORBS2, SPARCL1, SPTBN5, TMEM126B, TNFSF4, TNS4, TXLNA, UCP2, WDR47, WTAP, WWP2, YAP1, ZFTA

Column: EMS127617-supplement-supplementary_table_1.xlsx-64_cell_types_signatures_txt-Unnamed_99
Caption: T-cells, and T-cell subpopulations with intermediate functional states as well as T regulatory Cells (**supplementary table 1**)
Genes (62): ABCB4, ADAMTS8, ADI1, AKAP13, ALS2CL, ANKS1B, ARHGEF11, ARPC2, B3GNT4, CACNA1G, CCNB2, CD2AP, CDC37, CEACAM21, CLEC10A, CLEC4E, COLEC10, COPS8, CPSF1, CREB3L1, CXCR6, FILIP1L, HAMP, HMGN4, IBTK, IFI44, IGF2BP3, KIF21B, LILRA5, MBTPS2, MKRN2, MRPS16, MRTFB, MT1F, MYLK, NAE1, NDOR1, NUDT9, NUP37, PCK1, PHF20L1, POFUT2, PON1, PPFIBP2, PRG4, SERPINF2, SLC13A1, SLC8A1, SNRNP200, SNTG2, SRCAP, TCEAL4, TIMM17B, TMEM115, TMEM9B, TOP3B, TUSC2, UCHL1, VTI1B, WT1, YIPF2, ZNF549

Column: EMS127617-supplement-supplementary_table_1.xlsx-64_cell_types_signatures_txt-Unnamed_100
Caption: T-cells, and T-cell subpopulations with intermediate functional states as well as T regulatory Cells (**supplementary table 1**)
Genes (59): ADM2, AMOTL2, ANGPTL7, ARC, BET1L, CAMKK2, CD160, CDCA3, CLCA4, CLEC1A, CNKSR1, DDX19A, DDX56, EID1, EIF2B5, ERLIN1, FAM107A, FXYD1, GMEB1, GORASP2, HAMP, INA, IQGAP2, ISCU, JMJD6, KANK3, KCNAB2, LMOD1, LONP1, LYPD1, MRPL40, MT1G, MUL1, NID2, NNMT, PAX8, PGRMC1, PLXDC1, PODNL1, PSMD14, PZP, RDH11, RRAS2, RRH, SERP1, SERPINA1, SERPINF1, SLAMF8, SNAP25, SPIN1, SSX5, STK25, STRAP, TAF1B, TIPRL, TMCC2, TMEM33, TREX1, VCAM1

Column: EMS127617-supplement-supplementary_table_1.xlsx-64_cell_types_signatures_txt-Unnamed_101
Caption: T-cells, and T-cell subpopulations with intermediate functional states as well as T regulatory Cells (**supplementary table 1**)
Genes (58): AFG3L2, ARHGEF15, ARHGEF16, BFAR, BTBD8, CALCOCO2, CAPN10, CCL16, CCR9, CD160, CNPY2, DNASE2B, DYSF, ECD, FERRY3, FSTL4, FUBP3, GABARAP, GIMAP6, GIT1, GNLY, GNMT, GP6, GPR85, HDAC11, HS3ST3B1, IFI44L, IFITM1, IGF2BP3, KLRG1, LILRB1, MAP7D3, NFASC, NOP10, NTN1, OLFML2A, ORM1, PC, PLK4, PON1, PSTPIP1, RAB33A, RPL36, SEC61G, SERPINA1, SERPINA4, SLC12A5, SNCG, SVEP1, TAC1, TMED9, TMEM184B, TSLIG3A, TUSC2, VPS33A, WNT5A, ZBTB7A, ZNF444

Column: EMS127617-supplement-supplementary_table_1.xlsx-64_cell_types_signatures_txt-Unnamed_102
Caption: T-cells, and T-cell subpopulations with intermediate functional states as well as T regulatory Cells (**supplementary table 1**)
Genes (56): ABCC8, ABI1, ADAM12, AGTPBP1, BUB3, C19orf53, CD300C, CD96, CEP250, CIAO1, CLEC1B, CORO7, CSPP1, CXCR6, DOC2B, ENTREP3, FBXL8, FHL5, FNDC8, GAS7, GMPR2, GPR162, HNRNPA0, KLHL1, LZTS1, MCTS1, MRS2, NBAS, NRXN3, NSUN3, OTC, PCCA, PDCD10, PLA2G2A, PMPCA, POLR1G, POP4, PXMP2, RALY, RNF167, RPH3A, RRAS2, SERPINF2, SLC2A2, STX12, SULF1, TCEAL4, TLL2, TM9SF1, TMED9, TMEM127, TMEM87A, TUSC2, UBXN6, YAP1, ZZZ3

Column: EMS127617-supplement-supplementary_table_1.xlsx-64_cell_types_signatures_txt-Unnamed_103
Caption: T-cells, and T-cell subpopulations with intermediate functional states as well as T regulatory Cells (**supplementary table 1**)
Genes (55): ACTR10, ADAM19, ADAM30, ALG5, ARHGEF15, ASPN, ATP1B4, BCL2L11, CD101, CD93, CDIPT, CLEC3B, COMMD4, CUX2, DBF4, DCAF7, DHRS7B, DIDO1, ELOVL1, ERAL1, ERP29, FRMPD4, FXYD1, HAMP, ICOS, IKZF3, IL17RC, LAX1, LILRA1, LIMD2, LMOD1, MFAP5, MXRA5, NLGN1, NRXN1, PAH, PARK7, PCDH12, PCK1, PIR, PRDX4, RARRES2, REEP1, SERPINF2, SLC6A1, SPIN1, TAOK3, TCTN2, TINF2, TTLL5, UBXN6, VAMP2, VENTX, WDR46, ZNF446

Column: EMS127617-supplement-supplementary_table_1.xlsx-64_cell_types_signatures_txt-Unnamed_104
Caption: T-cells, and T-cell subpopulations with intermediate functional states as well as T regulatory Cells (**supplementary table 1**)
Genes (55): AAK1, ARPC4, ATG5, ATP10B, ATXN10, BIN2, CD160, CLDN14, CPSF7, CYTH4, CZIB, DLEC1, DNAJC28, DNASE2B, ENPP1, EXOC1, FZD7, GABBR2, GMPPA, GPR63, GRAP2, IFT25, IL17RC, KCMF1, KDELR1, LBX1, LILRB3, LRRC15, METAP2, MMRN1, N4BP3, OASL, PCOLCE2, PON1, RABGEF1, RBP4, SERP1, SERPINA5, SEZ6L, SF3B4, SLC30A5, SLC7A2, SNW1, SP140, SPEN, ST7L, STIP1, SYP, TCTN3, TM9SF1, TMX1, TNFSF10, TNNT2, TTLL5, UBIAD1

Column: EMS127617-supplement-supplementary_table_1.xlsx-64_cell_types_signatures_txt-Unnamed_105
Caption: T-cells, and T-cell subpopulations with intermediate functional states as well as T regulatory Cells (**supplementary table 1**)
Genes (56): ACSBG1, AGGF1, ANKRD28, ARFRP1, ASCC3, ATG5, AURKAIP1, C7orf25, CAPN10, COL5A3, DOT1L, EMCN, GGA2, GNLY, GREM1, GUF1, KDM6B, KIF2C, LAS1L, LILRA2, LRRC15, MRPL22, MYOF, N4BP3, NAALADL1, NCBP2, NCKIPSD, PADI4, PCK1, PRDX4, PROM1, PRPF19, PRRC1, PSMF1, PZP, RARRES2, RGS5, SALL1, SEC24A, SERPINA1, SHANK1, SLC22A1, SLC35A5, SPATA7, SPOCK2, STAB1, STMN4, SULT4A1, TAC1, TBK1, TNFRSF14, TNNT3, TSLIG3A, TULP4, XPOT, ZBTB1

Column: EMS127617-supplement-supplementary_table_1.xlsx-64_cell_types_signatures_txt-Unnamed_106
Caption: T-cells, and T-cell subpopulations with intermediate functional states as well as T regulatory Cells (**supplementary table 1**)
Genes (55): ABCB1, ABT1, ADO, ANKRD1, ARHGEF12, BAG3, BTBD7, CACNA1H, CCL16, CD93, CELA2B, CEP250, CHAF1A, FERRY3, FTCD, HECW1, HMGXB3, HNRNPUL1, HPS4, ICOS, INPP4B, JAKMIP2, KDELR2, KIF26B, MAPKAP1, MCF2L, MS4A6A, NPTN, OGFR, PDE5A, PRRC1, RAMP3, RBP4, SCAP, SDC2, SEC62, SERPINF2, SETBP1, SMC2, SOX18, SPINK1, STAB1, STRN4, STX8, TMEM165, TMEM87A, TNP2, TRAT1, TRIM3, TRIM9, TSSK2, UIMC1, UNC45A, ZC3H7B, ZNF358

Column: EMS127617-supplement-supplementary_table_1.xlsx-64_cell_types_signatures_txt-Unnamed_107
Caption: T-cells, and T-cell subpopulations with intermediate functional states as well as T regulatory Cells (**supplementary table 1**)
Genes (54): ABCB4, ADAM19, ADCK2, ATF6, CA14, CLEC4A, CLIC3, CMPK1, CORIN, CRB1, CXCR6, DLGAP5, ELMO1, EXOC7, FBXO22, G6PC3, GLMN, GLYAT, GOLGA7, GPATCH2, GYG2, IFT38, IKZF3, KLHL18, LILRB2, LRRTM2, MDN1, MMADHC, MRPL40, NEDD4L, PANK3, PCDHA6, PCDHGA11, PON1, PREPL, RER1, ROBO4, RTN4, SALL1, SEC61B, SLC16A8, SLC2A2, SRPX2, SUN1, TAT, TCEAL2, TRA2A, TSPAN7, TTC17, UBN1, USH2A, WWP2, YIPF1, ZNF358

Column: EMS127617-supplement-supplementary_table_1.xlsx-64_cell_types_signatures_txt-Unnamed_108
Caption: T-cells, and T-cell subpopulations with intermediate functional states as well as T regulatory Cells (**supplementary table 1**)
Genes (53): AAK1, ABCB9, ADIPOR1, AKAP13, ANKS1A, BCKDK, CACNA1H, CD300A, CLDN6, CPAP, CSTF2T, EFEMP2, EMILIN1, FBXO24, GMEB1, GPR137, GPR171, IMPACT, IRGQ, KYNU, LAX1, LMAN2, LONRF3, MASP1, MELK, MRTFB, NDUFB11, NPHP4, POFUT2, PPCS, RANBP6, RWDD1, SDC2, SEC61A1, SERPINA1, SERPINA7, SHISA6, SIN3B, SKIC3, SLC6A1, SNAP91, TDRD7, TMEM50A, TNFRSF13B, TRAIP, TRPC3, TTLL5, TUBA8, UBIAD1, UQCRQ, VPREB1, VPS35L, ZMYND11

Column: EMS127617-supplement-supplementary_table_1.xlsx-64_cell_types_signatures_txt-Unnamed_109
Caption: T-cells, and T-cell subpopulations with intermediate functional states as well as T regulatory Cells (**supplementary table 1**)
Genes (53): ABCB9, ADAT1, CACNG3, CACNG5, CASS4, CCDC40, CHST5, CLDN1, COQ6, CPA4, CXCL13, DAAM2, DIRAS3, DNAJC16, FAM32A, G3BP2, GPR132, HAMP, INTS11, KCTD2, LYZL6, METTL9, MMADHC, NCKAP1, NPHP4, PLK4, PMFBP1, POMGNT1, PRRC1, PZP, RALY, RCAN2, RNF186, SACM1L, SAFB2, SCRG1, SELENOP, SERPINA4, SIN3B, SLC10A1, SLC13A4, SLC16A6, SLC7A2, STAB1, TIMM22, TM2D1, TMED10, TRAPPC4, TREX1, UGT2B4, ZNF16, ZNF208, ZNF471

Column: EMS127617-supplement-supplementary_table_1.xlsx-64_cell_types_signatures_txt-Unnamed_110
Caption: T-cells, and T-cell subpopulations with intermediate functional states as well as T regulatory Cells (**supplementary table 1**)
Genes (50): AIPL1, APOL1, ARL2BP, ATP13A1, CACNG4, CAND1, CCL27, CEP57, CHST12, COPZ2, CRLF1, CTDSP1, DIRAS3, DNAJC13, DNASE2B, DNPEP, EPN2, EXOC5, GABARAP, HARS2, HNRNPA3, IPCEF1, KCNAB1, KCTD2, KDELR2, KIF14, L1TD1, MCTS1, MDN1, MRPL17, MTO1, NRBP1, OR7A5, POP4, RET, RIGI, RLIM, SERPINF2, SLC22A1, SLC2A2, SLC49A3, TMED7, TMEM39A, TPX2, TUBA1B, UBE2L6, UBQLN2, VPS54, YIF1B, ZNF214

Column: EMS127617-supplement-supplementary_table_1.xlsx-64_cell_types_signatures_txt-Unnamed_111
Caption: T-cells, and T-cell subpopulations with intermediate functional states as well as T regulatory Cells (**supplementary table 1**)
Genes (50): ACTR10, ADCK2, AKAP8L, AP3B2, ARPP19, BEST2, CA14, COL5A3, CSTF2T, DACT1, DCLRE1A, DCTN4, DHRS3, EDC4, FBXO3, FCF1, FXYD1, GLOD4, HRH4, HSD17B6, IL32, IQSEC3, ITM2A, KIAA1614, KLHL12, LMBR1L, LSM14A, MATR3, MMRN2, MRPL15, MTCH1, MTHFD2, NCDN, PDLIM3, POFUT1, PRG3, RNASE4, RPH3A, SETD3, SLC24A2, SLC30A4, SLC6A1, SPINK1, SRRT, STMN2, TRIM32, UFSP2, WASHC4, WDR45, YIF1A

Column: EMS127617-supplement-supplementary_table_1.xlsx-64_cell_types_signatures_txt-Unnamed_112
Caption: T-cells, and T-cell subpopulations with intermediate functional states as well as T regulatory Cells (**supplementary table 1**)
Genes (51): ABCB11, ACBD3, ADAMTS2, ADAT1, ARL2BP, CCDC88A, CCL16, CD93, CISD1, CLEC1A, CNIH4, COPS4, COPS8, DBF4, DKKL1, EDA2R, FAM120A, FAM124B, FBXO9, FCF1, FGF23, G6PC3, HIGD2A, KLK8, MTCH1, NSUN3, PCSK1N, PDLIM7, PIP5K1B, PON1, RANBP9, RWDD1, SAR1A, SCAMP2, SCARA3, SEC24A, SEC63, SLC10A1, SLC7A11, SOX13, SPP1, STAP1, STX12, SUN1, TAB1, TAT, TMEM184B, TRAPPC2L, TRMT2A, TXNL4B, WDFY3

Column: EMS127617-supplement-supplementary_table_1.xlsx-64_cell_types_signatures_txt-Unnamed_113
Caption: T-cells, and T-cell subpopulations with intermediate functional states as well as T regulatory Cells (**supplementary table 1**)
Genes (50): AHDC1, AKR1D1, ARPC2, ARPC4, CCDC40, CLDN17, CLEC1A, DCLRE1B, DDX47, DDX56, ELOVL1, ERLIN1, FBXO21, FNDC3A, KCNMB4, LMTK1, LRRC3, LTB4R2, METTL3, MGAT4A, MKRN2, MTCH1, MTCH2, MXRA8, NCAPD3, NEU3, PAPPA2, PPP1R3C, PRKD3, PROZ, RNF11, RPH3AL, RPUSD2, RSL24D1, SEL1L, SEMA3E, SERPINA7, SIK3, SLC22A1, SPARCL1, SPEN, SPIN1, STIP1, TBC1D16, TCL1A, THAP10, TMED7, TRAPPC4, TRMT2A, ZBTB7A

Column: EMS127617-supplement-supplementary_table_1.xlsx-64_cell_types_signatures_txt-Unnamed_114
Caption: T-cells, and T-cell subpopulations with intermediate functional states as well as T regulatory Cells (**supplementary table 1**)
Genes (48): ADAMTS3, ADI1, BCAS2, BFAR, BMP10, CCDC90B, CDC40, CIAPIN1, DCTN5, DDX47, DNAI1, ERC1, GABARAPL2, H2BC13, HEPH, IFIT5, ISG15, KDELR1, KIF2C, KYNU, LILRB1, MBTPS2, MOSPD3, MTCH2, OLFML3, PPFIA2, PRKD2, PROX1, PRX, RAD50, RALY, RNF167, RPUSD2, SCG3, SEC11A, SETX, SLC1A1, SLC30A5, SPAG5, SPINK1, SRRT, STX17, SULT2A1, TSPAN13, TXN2, UGT2B4, VPS4A, ZNF426

Column: EMS127617-supplement-supplementary_table_1.xlsx-64_cell_types_signatures_txt-Unnamed_115
Caption: T-cells, and T-cell subpopulations with intermediate functional states as well as T regulatory Cells (**supplementary table 1**)
Genes (48): ACAP2, APOL1, AZIN1, CD300C, CNKSR2, DNAJA2, EIF3L, FAF1, FBXL8, FN3K, GAL3ST1, GMPR2, GPKOW, GREB1, HUNK, IBTK, KDM6B, MAGEF1, MAPKAP1, MAST1, MBOAT7, MRC2, NPTN, PCDH12, PGLS, PSMD14, PXMP2, QPCT, RASL10A, RCN3, SERINC3, SLC2A2, SNX13, SPP1, SRPRB, STX18, SYNJ1, TAT, TM4SF5, TOR1AIP1, UCHL5, UNC5C, VPREB3, VPS4A, WDR11, YIF1B, ZDHHC24, ZFTA

Column: EMS127617-supplement-supplementary_table_1.xlsx-64_cell_types_signatures_txt-Unnamed_116
Caption: T-cells, and T-cell subpopulations with intermediate functional states as well as T regulatory Cells (**supplementary table 1**)
Genes (48): ABCB11, ACBD3, ACTR10, AKR1D1, ANAPC2, ATP6V1D, C7orf25, CACNA1G, FAIM2, FKBP10, FSCN3, GANAB, GFPT2, GLMN, HDHD5, HSD17B6, KLRG1, LILRB5, LONRF3, MAEA, MLH3, NEU3, NR1H4, OS9, P2RY13, PADI4, PODXL2, POM121L2, PRDM14, PRKD2, RARRES2, RWDD1, SERPINA7, SIPA1L3, SIT1, SLC10A1, SLC39A6, SPOCK2, SPTBN5, STAB1, TCTN3, THUMPD1, TINF2, TRNAU1AP, WDR13, ZFYVE16, ZMYM1, ZNF771

Column: EMS127617-supplement-supplementary_table_1.xlsx-64_cell_types_signatures_txt-Unnamed_117
Caption: T-cells, and T-cell subpopulations with intermediate functional states as well as T regulatory Cells (**supplementary table 1**)
Genes (47): ABCB11, ADAM7, ARHGAP26, ASTE1, ATG9A, C7orf25, CD96, CLSTN2, DDN, EIF2AK1, EMCN, FBXL4, FBXO11, GAPDHS, HS3ST3A1, IMP3, INA, KBTBD11, KLHL18, MAGEF1, MRPS28, NECAP2, NXF3, PARD6A, POMP, PPIH, PUF60, RAB35, RBP4, RNF144A, RUVBL2, RWDD1, SCFD1, SLC17A4, SLC22A1, STX12, SULT2A1, TAS2R14, TBC1D10B, TCEAL4, TDO2, TMED10, TREM1, TRMT112, TUT1, VSX1, ZBTB32

Column: EMS127617-supplement-supplementary_table_1.xlsx-64_cell_types_signatures_txt-Unnamed_118
Caption: T-cells, and T-cell subpopulations with intermediate functional states as well as T regulatory Cells (**supplementary table 1**)
Genes (46): ABCB9, ABCF3, ACTL7A, AHNAK, AKAP4, ANAPC2, ANKS1A, ARHGAP15, ATP6V1D, BTBD1, CACNA2D2, CALY, CHD9, CHST8, CMPK1, EDIL3, EMILIN1, EXOC7, FBXO22, FOXD3, FSTL4, GIT1, GPKOW, HS3ST3A1, MIOS, MORC1, MRPL9, MYOF, OGFR, PCDHGB5, PFDN6, PGLS, PROZ, SALL1, SF3B4, SLC17A2, SPINK1, TAT, TBC1D17, TFPI, TPX2, TRIM14, UFC1, WNT16, XYLT1, ZNF117

Column: EMS127617-supplement-supplementary_table_1.xlsx-64_cell_types_signatures_txt-Unnamed_119
Caption: T-cells, and T-cell subpopulations with intermediate functional states as well as T regulatory Cells (**supplementary table 1**)
Genes (47): ACTL6B, ALDH1A2, BTBD8, CDH19, CHMP4A, CHST12, CPNE6, DNAJC13, ERGIC3, ETAA1, FAM32A, FTO, GLT8D2, GPKOW, GPR171, HMGN4, HP1BP3, HPS5, ISCU, KYNU, LRRC17, LSM1, MAP4K5, MRPL15, NCDN, PCDHGA1, PDIA2, PTPRT, REC8, RPS6KC1, SDC2, SERPINA7, SLC35E1, SLC38A12, SLCO1B1, SLCO1C1, SOX18, SPATS2, SPP2, TACC3, TM2D1, TM4SF4, TRAPPC4, UBR2, ZC3HAV1, ZEB2, ZKSCAN3
